Gene lists read by software from the paper's tables and supplementary files (Rummagene). Names were converted to human gene symbols, whatever the organism studied; row order is not kept.

Genes (11): CACNA1H, MEF2C, MYH6, MYH7, TBX18, MYL2, ISL1, MYL7, KCNJ2, TNNI3, CAV3
Column: 41598_2020_68373_MOESM1_ESM.docx-0-Unnamed_0
Caption: after activation, and cryopreserved for both in vitro and in vivo experiments (SI Fig. **S1**)  Supplementary information

Paper: PMC7368005
